Source: Rummagene, which extracts columns of genes from supplementary tables. Genes are given as human symbols even where the study used another organism, and not in the table's order.

Genes (5): C5, C3, C6, C2, C4A
Column: fmicb-16-1669985.nxml-Table_1-Medium

Paper: PMC12391085
